Source: Rummagene, which extracts columns of genes from supplementary tables. Genes are given as human symbols even where the study used another organism, and not in the table's order.

Genes (26): CBS, MTHFR, HTRA1, APP, SAMHD1, ACP5, COL4A1, HSD11B2, MMUT, GAA, ADAMTS13, ACTA2, COL4A2, SCNN1B, MMACHC, FOXC1, ABCC6, ITM2B, GLA, NOTCH3, SCNN1G, PRKG1, CTSA, PDE3A, TREX1, CYP11B1
Column: genes-17-00098.nxml-Table_1-Gene

Genes (7): CHST3, ADA2, NOTCH3, APP, GLA, GAA, ABCC6
Column: genes-17-00098.nxml-Table_2-Unnamed_2

Paper: PMC12841303
